Paper: PMC11292512
Gene lists read by software from the paper's tables and supplementary files (Rummagene). Names were converted to human gene symbols, whatever the organism studied; row order is not kept.

Column: mmc1.docx-1-Cytokines
Genes (5): IL15, IL17A, IL2, IL4, IL9

Column: mmc1.docx-4-Cytokines
Genes (6): IL10, IL17A, IL4, IL5, IL6, IL9
